Source: Rummagene, which extracts columns of genes from supplementary tables. Genes are given as human symbols even where the study used another organism, and not in the table's order.

Genes (7): DKK1, HMGB1, IGF1R, MAPK14, PTK2, RARB, RASGRP1
Column: JO2021-1334571.nxml--Gene
Caption: Cox method, LASSO Cox, and multivariate Cox analysis consecutively to establish a seven-IRG signature (**Table 1**)  Seven immune-related prognostic mRNAs significantly associated with the clinical outcomeHMGB1PTK2IGF1RRARBDKK1RASGRP1MAPK14

Paper: PMC8612787
